Paper: PMC9121832
Gene lists read by software from the paper's tables and supplementary files (Rummagene). Names were converted to human gene symbols, whatever the organism studied; row order is not kept.

Column: fmicb-13-818714.nxml--Compounds
Caption: DL. The toxicity analysis results of TLM and ChEMBL lead molecules are shown in **Table 3**  Toxicity analysis of known inhibitor TLM and lead moleculesTLMC1C2C3C4C5C6C7C8C9C10
Genes (8): C7, C2, C4A, C3, C5, C12orf57, C6, C9
